Source: Rummagene, which extracts columns of genes from supplementary tables. Genes are given as human symbols even where the study used another organism, and not in the table's order.

Genes (71): FHOD3, VAV2, JAK2, ACTN4, LARGE1, MYO18A, ARHGAP6, TGFB2, RBPJ, SLC12A6, SMAD6, MAPK1, LDLR, CEMIP2, DNM2, PRICKLE1, CORO1C, VASH2, MYOM3, HSPG2, LRP5, CDH13, SLIT2, KCTD13, FOXO1, FRMD3, RAPGEF2, ZFPM2, PIP5K1A, LIMCH1, ATP2C1, PACSIN1, ROBO1, PTK2, FGD4, BMPR2, SORBS1, MTSS1, PALLD, JAM3, PRKX, COL18A1, IGFBP7, EHD4, NOS1AP, ACTN1, MYPN, NRXN1, CCBE1, AUTS2, HIP1, SPTBN1, CARMIL1, FGD6, STARD13, ITGB8, ARHGAP24, ACTA2, PGM5, DAG1, SGCD, FMNL2, SHROOM3, EPHB1, MRTFA, ELMO1, CAP2, MYO18B, SEMA3C, MICAL3, MEF2A
Column: 44385_2025_63_MOESM3_ESM.xlsx-Endothelia_STR_DEG_Heatmap-Heatmap_gene_order_from_top_to_below; 44385_2025_63_MOESM3_ESM.xlsx-Endothelia_STR_Bio_Pro-Unnamed_1

Genes (49): NRP1, PIK3R3, PGM5, CCBE1, TCF21, CACNB2, KDR, PRICKLE1, PHACTR3, GATA6, SIPA1L1, TBX3, FGD4, SMAD6, RYR2, FOXC2, CACNA1D, TLN2, IGFBP7, PLS3, ECM1, MYO5A, FZD4, PTPRJ, MYL9, GPC3, NEDD4L, FGFR2, CNN2, NEBL, HIP1, CGNL1, STARD13, LIMCH1, EPHB2, HIF3A, NRXN1, CDH13, ROBO1, FLNB, MMP2, FARP1, GATA2, LDLR, PDLIM5, MYLK, LEF1, ACKR3, ACTA2
Column: 44385_2025_63_MOESM3_ESM.xlsx-Podocyte_STR_DEG_Heatmap-Heatmap_gene_order_from_top_to_below; 44385_2025_63_MOESM3_ESM.xlsx-Podocyte_STR_Bio_Pro-Unnamed_1

Genes (31): PLEC, CACNA1D, HSPB1, FLNB, JCAD, KDR, FLNA, FER, SIPA1L1, ITGB8, PLS3, ADAM12, ANGPTL4, KLF4, ZEB2, ELMO1, TPM2, MICAL3, PRKG1, MYO5A, NRP1, ANXA1, ACTN1, GATA6, CACNB2, TAGLN2, CARMIL1, ARHGAP6, CSRP2, LMOD1, SVIL
Column: 44385_2025_63_MOESM3_ESM.xlsx-Mesenchyme_STR_DEG_Heatmap-Heatmap_gene_order_from_top_to_below; 44385_2025_63_MOESM3_ESM.xlsx-Mesenchyme_STR_Bio_Pro-Unnamed_1

Genes (58): GRID2, DGKB, KLF2, COL11A1, COL1A1, PTPRT, PCDH7, ZFPM2, ZBTB7C, FRAS1, MYL9, ADAM12, PLCB1, CSRP2, S100A10, ANXA2, BNC2, SLC40A1, SPOCK1, PDE5A, MARCHF1, THRB, MSRB3, ZEB2, PLS3, STK32B, GATA6, TUBB2A, PCDH9, P4HA2, NELL1, ACTN1, FOXP2, SYNPO2, RARB, SYT1, EXT1, CDH9, SYT10, ANXA1, ITGA1, PDLIM5, GALNT13, ADAMTS16, KCND2, TUBB2B, RYR2, CDH23, GRM7, SPARC, CACNA1D, GALNT17, ROR2, AR, MTHFD2, CLSTN2, PCDH11X, PAK3
Column: 44385_2025_63_MOESM3_ESM.xlsx-PT_STR_DEG_Heatmap-Heatmap_gene_order_from_top_to_below; 44385_2025_63_MOESM3_ESM.xlsx-PT_STR_Mol_Func-Unnamed_1

Genes (46): CENPF, RAI14, MID1, KCND2, KCNIP4, MYO10, GTSE1, RYR2, CACNA2D3, GRIN2B, PDLIM1, KCNMA1, NEBL, KCNB2, CACNA2D1, CENPE, KCNQ5, LMOD1, PDLIM3, KCNQ3, KIF4A, TRPC4, PIEZO2, SSH2, GRIN2A, SNTB2, SLC24A3, FLNB, EZR, CACNA1D, KIRREL1, EPS8, MYO1E, DYNC1I1, CHRNA7, ANXA2, NRCAM, DIAPH3, ACTN1, GRIK1, LIMCH1, MRTFA, MYO5A, EPB41L4A, MICAL3, TTLL7
Column: 44385_2025_63_MOESM3_ESM.xlsx-LoH_Distal_DEG_Heatmap-Heatmap_gene_order_from_top_to_below; 44385_2025_63_MOESM3_ESM.xlsx-LoH_Distal_STR_Mol_Func-Unnamed_1

Paper: PMC12864042
